Paper: PMC7914650
Gene lists read by software from the paper's tables and supplementary files (Rummagene). Names were converted to human gene symbols, whatever the organism studied; row order is not kept.

Column: cancers-13-00636.nxml--Genes
Caption: potential oncogenic target genes involved in CRC and/or other cancer types. From this list (**Table 1**)  Cell-cycle-related miRNA-mRNA interactions were identified by interactive network analysis. miRNA-mRNA predicted and validated interactions collated from cell cycle network analysis, which were identified in two or more programs or databases. V = validated targets from miRTarBase or miRecords, V (literature) = validated targets that did not appear in miRTarBase or miRecords but were found to be validated in the literature or (-) representing unvalidated targetsBIRC5BORACDC25ACHEK1CTGFDUSP1EIF4G2ETS1HMGA2JUNKIF11KIF23LZTS1PRKAA2RHOBUBE2E1WEE1
Genes (17): BIRC5 BORA CCN2 CDC25A CHEK1 DUSP1 EIF4G2 ETS1 HMGA2 JUN KIF11 KIF23 LZTS1 PRKAA2 RHOB UBE2E1 WEE1
